Source: Rummagene, which extracts columns of genes from supplementary tables. Genes are given as human symbols even where the study used another organism, and not in the table's order.

Genes (19): CCL17, CCL2, CCL5, CCL7, CD40, CXCL1, CXCL10, CXCL2, CXCR4, ICAM1, IL1RN, IL6, IRF7, MYC, NOS2, RELB, SOD2, TLR2, TLR9
Column: 12223_2020_Article_798.nxml--Symbol
Caption: The analysis of the cytokine response of CRL247**1**  Brucella infection induced mRNA expression in murine CRL2471 spleen macrophages. Data were obtained by RT-PCR array 6 h after infection with B. neotomae 5K33, B. microti CCM 4915, and B. 83/13IL1αIL1βIL1RNIL6TNF-αFAS (TNFRSF6)IFNβ1IL12 βCCL2CCL17CCL3 (MIP1α)CCL4 (MIP1β)CCL5CCL7CD40CXCL1CXCL2CXCL10CXCR4RELBICAM1IRF7TLR2TLR9MYCNFKBSOD2NOS2

Paper: PMC8219583
